Paper: PMC9659360 (part 2 of 3)
Source: Rummagene, which extracts columns of genes from supplementary tables. Genes are given as human symbols even where the study used another organism, and not in the table's order.

Column: mmc2.xlsx-Table_S8-Unnamed_8
Caption: Supplementary data 2
Genes (1846): AADAT, ABCA1, ABCA12, ABCB11, ABCB8, ABHD14A, ABL2, ABTB2, ACAP1, ACAT2, ACHE, ACP5, ACSS2, ACTBL2, ACTN2, ADAM22, ADAM8, ADAMTS6, ADAMTS9, ADAR, ADAT3, ADCK5, ADCY4, ADCY5, ADH6, ADI1, ADM, ADM2, ADORA2A, ADPRM, ADRA2A, ADRA2C, ADRB2, ADTRP, AFAP1, AFF4, AGBL2, AGFG2, AGMAT, AGR3, AHR, AHRR, AIF1L, AJUBA, AKAP12, AKAP3, AKNA, AKR7A2, ALAD, ALDH16A1, ALDH1A3, ALDH1L2, ALDH3B2, ALG1, ALKBH7, ALOX12B, ALPK1, ALS2CL, ALYREF, AMACR, AMDHD2, AMIGO2, AMN1, AMOTL2, ANAPC15, ANGPTL4, ANK2, ANKRD1, ANKRD11, ANKRD12, ANKRD18B, ANKRD31, ANKRD33B, ANKRD34B, ANKRD39, ANKRD54, ANKS4B, ANTKMT, ANXA10, ANXA13, ANXA9, AP2M1, AP2S1, APOBEC3D, APOBEC3F, APOBEC3G, APOL2, APOL3, APOL4, APOL6, AQP1, AQP11, ARAP2, ARHGAP30, ARHGAP42, ARHGEF19, ARHGEF28, ARHGEF38, ARHGEF39, ARID4B, ARID5B, ARK2N, ARL4D, ARL5B, ARL6IP4, ARMC6, ARRDC3, ARRDC4, ASAP1, ASAP2, ASB9, ASF1B, ASNS, ASPHD2, ASTN2, ATAD2B, ATAD3A, ATF3, ATF4, ATF7IP, ATG9B, ATOSA, ATP10A, ATP10B, ATP13A4, ATP2C2, ATP6V0D1, ATP6V0E2, ATPSCKMT, ATXN1, ATXN7, ATXN7L1, AURKA, AURKAIP1, AURKC, B3GNT5, B3GNT7, B4GALT5, B9D1, B9D2, BACH1, BACH2, BAD, BAHCC1, BATF2, BAZ1A, BAZ2B, BBC3, BCAR3, BCAT1, BCKDHB, BCL10, BCL2A1, BCL2L11, BCL2L12, BCL2L14, BCL3, BCL6, BCL7C, BCL9L, BDH1, BDKRB2, BDNF, BEST1, BEST3, BHLHE40, BHLHE41, BIRC3, BIRC5, BLOC1S1, BLTP3A, BMF, BMP2, BNIP5, BPGM, BRAF, BRICD5, BSN, BST2, BTG2, BTN2A2, BTN3A1, BUB1B, C11orf96, C12orf60, C16orf95, C1QTNF1, C1R, C1S, C1orf122, C1orf53, C21orf58, C21orf91, C2CD4B, C2orf72, C3, C5, C6orf132, C6orf58, C9orf85, CA12, CAB39, CACNA1D, CACNA1I, CACNG8, CACYBP, CALCRL, CALD1, CAMK4, CAMKMT, CAPN6, CAPN8, CAPS, CARD14, CARD16, CARS1, CASP1, CASP7, CASR, CAT, CCBE1, CCDC122, CCDC144A, CCDC157, CCDC174, CCDC34, CCDC74A, CCDC74B, CCL2, CCL20, CCL22, CCL28, CCL5, CCN1, CCN2, CCNB1, CCNF, CCNL1, CCNT2, CCR1, CCSER1, CCSER2, CCT6B, CD14, CD22, CD247, CD274, CD2AP, CD320, CD55, CD68, CD69, CDC14A, CDC20, CDC25C, CDC45, CDCA2, CDCA3, CDH26, CDH6, CDK17, CDKL5, CDKN1A, CDKN2A, CDKN2AIP, CDKN2B, CDKN2C, CDKN3, CDSN, CEACAM1, CEACAM19, CEACAM5, CEACAM7, CEBPG, CENPA, CENPI, CENPM, CENPO, CENPP, CENPV, CEP350, CETN2, CFAP184, CFD, CFLAR, CGB5, CH25H, CHAC1, CHCHD6, CHD2, CHD9, CHDH, CHLSN, CHRNA5, CHRNB1, CHST7, CHTF18, CIITA, CIMAP1B, CITED2, CLDN2, CLEC11A, CLEC4E, CLEC7A, CLIC4, CLIP3, CLK1, CLK4, CLN6, CMC4, CMPK2, CNFN, CNKSR3, CNOT4, CNP, CNTNAP1, COL11A2, COL16A1, COL9A2, COLEC10, COMMD4, COMMD9, COMTD1, COPRS, COPS6, COX5B, COX6B2, COX8A, COXFA4L2, COXFA4L3, CP, CPEB2, CPEB3, CPEB4, CPED1, CPXM1, CREB5, CREBRF, CRIP2, CRP, CRYM, CSF1, CSF2, CSF2RA, CSF3, CSGALNACT1, CSPG5, CSRNP1, CSRNP2, CTAGE4, CTDSPL, CTH, CTNND2, CTSO, CTXN1, CX3CL1, CXCL1, CXCL10, CXCL11, CXCL2, CXCL3, CXCL5, CXCL9, CXXC4, CXorf38, CYB561, CYBB, CYLD, CYP11A1, CYP1A1, CYP1B1, CYP2B6, CYP2J2, CYP3A5, CYP4F3, CYP51A1, CYS1, CYTH4, DAB2IP, DAPP1, DBI, DCLRE1C, DCP1A, DCTPP1, DCXR, DDC, DDO, DDX43, DDX59, DDX60, DDX60L, DECR2, DEFB4A, DEGS2, DENND3, DENND4A, DEPDC7, DERL3, DGCR6, DGCR6L, DHCR24, DHCR7, DHRS1, DHRS9, DHX58, DIAPH2, DLC1, DLG4, DLGAP1, DLGAP5, DLL1, DLL3, DMBX1, DNAAF11, DNAAF3, DNAH17, DNAJB4, DNLZ, DNPH1, DOCK11, DPCD, DPM3, DPP3, DRAM1, DRC9, DSEL, DSG3, DTX3L, DTYMK, DUOX1, DUOX2, DUOXA2, DUSP1, DUSP10, DUSP15, DUSP16, DUSP5, DUSP8, DYNC2I2, DYNLT2B, DYRK1A, E2F2, EBI3, EBLN2, EBP, EDN1, EDN2, EFCAB13, EFHC2, EFNA1, EGFL6, EGFR, EGLN3, EGR1, EGR2, EGR3, EGR4, EHD4, EIF2AK2, ELN, ELOVL3, ELOVL6, EMP2, EMP3, ENDOG, ENKD1, ENOX1, ENTPD3, EPC1, EPHA2, EPHA4, EPHB3, EPHB6, EPN3, EPSTI1, ERBB4, ERCC4, ERCC6, ERCC6L, EREG, ERLN, ERN1, ERRFI1, ERVMER34-1, ESPL1, ETS1, ETS2, ETV2, ETV3, ETV6, ETV7, EXOC3L1, EXOC3L4, EYA1, F12, F3, FA2H, FADS2, FAM111B, FAM169A, FAM185A, FAM20A, FAM227B, FAM229A, FAM229B, FAM43A, FAM53A, FAM76A, FAM81A, FANCG, FANK1, FAP, FAS, FASN, FBN2, FBXL15, FBXL6, FBXO32, FBXO43, FBXO6, FBXO9, FBXW10, FBXW10B, FBXW9, FDFT1, FDPS, FDXR, FEM1C, FEN1, FER, FFAR2, FGD6, FGF19, FGF2, FGFR3, FHDC1, FHIP1A, FHIP2A, FHOD1, FIBCD1, FILIP1L, FLI1, FLNB, FLRT3, FLT3LG, FNDC3A, FNDC3B, FOS, FOSB, FOSL1, FOSL2, FOXK1, FOXN2, FOXO1, FOXO3, FRAT1, FRMD4A, FRMD4B, FRMD6, FRS2, FSD1L, FST, FSTL3, FUT1, FUT2, FUT3, FUT6, FZD1, G0S2, GAB2, GADD45A, GADD45B, GAL3ST4, GALM, GALNT16, GALNT9, GAMT, GARIN1A, GAS2, GATA3, GATA6, GATM, GBP1, GBP2, GBP3, GBP4, GBP5, GBP6, GBX2, GCAT, GCHFR, GCKR, GCNT4, GCSH, GDF15, GEM, GFOD1, GFPT2, GFUS, GGT6, GIMAP2, GINS2, GJB1, GJB4, GLDC, GLI2, GLP1R, GLS2, GLTPD2, GLYATL2, GLYCTK, GMPPB, GMPR, GNA13, GNB4, GOLGA8B, GOLT1A, GPCPD1, GPM6B, GPR132, GPR137C, GPR143, GPR37, GPR37L1, GPT2, GRAMD1B, GRHL1, GSDMA, GSDMB, GSE1, GTPBP1, GTPBP2, GTSE1, GUCA1B, GYG2, GZF1, H1-0, H1-3, H1-4, H2AX, H2BC11, H2BC15, H3C6, H4C5, HAP1, HAS2, HBEGF, HDAC9, HDIP1, HDX, HEG1, HELB, HELZ2, HERC5, HERC6, HES1, HES6, HINT3, HIPK3, HIVEP1, HIVEP2, HJURP, HLA-DOB, HLA-F, HMG20B, HMOX1, HNRNPAB, HOGA1, HPDL, HPGD, HR, HRH1, HS6ST1, HSD11B1L, HSD17B14, HSD17B7, HSH2D, HSPA1A, HSPA8, HSPB8, HSPBP1, HSPE1, HTRA1, HYAL3, HYDIN, ICAM1, ICAM4, ICAM5, ID1, IDI1, IDO1, IER3, IER5L, IFI16, IFI35, IFI44, IFI44L, IFI6, IFIH1, IFIT1, IFIT2, IFIT3, IFIT5, IFITM1, IFITM2, IFITM3, IFNB1, IFNGR1, IFNGR2, IFNL1, IFNL2, IFNL3, IFNL4, IFT122, IGFBP6, IGFLR1, IGSF9, IHH, IKZF3, IKZF5, IL10RA, IL11, IL12A, IL15, IL15RA, IL17RB, IL18R1, IL1A, IL1B, IL20RA, IL22RA1, IL23A, IL2RG, IL32, IL4I1, IL6, IMP3, IMPA2, INHBA, INHBE, INO80D, INTS6, IPO4, IRAK2, IRF1, IRF2, IRF6, IRF7, IRF9, IRS2, ISG15, ISG20, ISYNA1, ITGA2, ITGAE, ITGAM, ITGB8, ITIH2, ITPKA, ITPKC, ITSN2, JAG1, JAK2, JARID2, JDP2, JMJD1C, JMJD8, JMY, JUN, JUNB, KATNB1, KBTBD2, KCNC4, KCNE3, KCNG1, KCNH3, KCNJ15, KCNK2, KCNMB4, KCNT2, KCNV1, KCTD17, KDM6A, KDM6B, KHDC1, KHK, KIAA0040, KIAA1217, KIF12, KIF18B, KIF20A, KIF21B, KIF26B, KIF2C, KIF6, KIF9, KIFC1, KIRREL2, KLF10, KLF11, KLF3, KLF4, KLF5, KLF6, KLF9, KLHDC7B, KLHDC9, KLHL11, KLHL13, KLHL28, KLHL29, KMO, KNDC1, KPNA2, KPNA5, KPNA7, KRT16, KRT17, KRT23, KRT6B, KRT8, KRT81, KRTAP1-1, KRTAP2-3, KSR1, KSR2, KYNU, L1CAM, L3MBTL4, LACC1, LAGE3, LAMA2, LAMB3, LAMP3, LAP3, LATS1, LATS2, LCA5, LCN2, LCOR, LEKR1, LGALS9, LGALS9C, LGI2, LHB, LIF, LIFR, LIG1, LIG4, LIPT2, LMNB1, LMNB2, LMO2, LNP1, LRATD2, LRIF1, LRIG2, LRP2, LRP3, LRPAP1, LRRC26, LRRC31, LRRC45, LRRK2, LRRN3, LSM7, LSS, LST1, LTB, LY6G5C, LYN, LYNX1, LYST, MACC1, MACF1, MACROD1, MAFF, MALL, MAML2, MANEAL, MANF, MAOB, MAP10, MAP1B, MAP2, MAP2K6, MAP3K13, MAP3K8, MAP6D1, MARCHF4, MAST4, MB, MB21D2, MBD3, MBNL2, MCAT, MCCC1, MCM3, MCM4, MCM5, MCM6, MCM7, MCTP1, MDH1B, MED13, MED13L, MEDAG, MEF2A, MEIS1, MESP1, METRN, MIER1, MIER3, MIF, MIPEP, MKI67, MKX, MLEC, MMAB, MME, MMP13, MNS1, MOB3C, MORC3, MORN2, MPC2, MPND, MPV17L, MPV17L2, MPZ, MRAP2, MRPL12, MRPL41, MRPS26, MSL2, MT2A, MTARC1, MTCL3, MTHFD2, MUC1, MUC12, MUC4, MVD, MVK, MX1, MX2, MXD1, MXD3, MXRA5, MYD88, MYH10, MYO1F, MYPN, MZF1, MZT2A, MZT2B, N4BP1, N4BP3, NABP1, NACAD, NAMPT, NAT14, NAV2, NAV3, NCALD, NCAPD2, NCCRP1, NCF2, NCK1, NCLN, NCOA7, NDUFA11, NDUFA2, NDUFB11, NDUFB2, NDUFB7, NDUFS3, NDUFS7, NEB, NEDD1, NEDD4, NEDD9, NEFL, NEK3, NETO2, NEURL1B, NEURL3, NFAM1, NFAT5, NFATC2, NFE2L2, NFE2L3, NFKB1, NFKB2, NFKBIA, NFKBID, NFKBIE, NFKBIZ, NGFR, NHERF1, NHLH1, NHP2, NHSL1, NICOL1, NIPAL4, NKX3-1, NLGN3, NLRC5, NLRP1, NLRP3, NME1, NME3, NMI, NOC4L, NOD2, NOS3, NPBWR1, NPFFR2, NPR1, NPTX1, NPW, NR1D1, NR1D2, NR1I2, NR3C1, NR4A1, NR4A2, NR4A3, NRCAM, NRGN, NRIP1, NRTN, NSDHL, NT5DC2, NT5M, NTHL1, NUAK1, NUAK2, NUB1, NUBP2, NUDC, NUDCD1, NUDT3, NUDT8, NUPR1, NXPH2, OAS1, OAS2, OAS3, OASL, OAZ3, OGFR, OGFRL1, OIP5, ONECUT3, OPRL1, OPTN, OR1F1, ORAI2, ORC1, OST4, OTUD1, OTUD4, OVCA2, OXTR, P2RY6, PABIR3, PACSIN3, PADI1, PAGR1, PALMD, PANK1, PAPOLG, PAQR9, PARD6A, PARD6B, PARD6G, PARP10, PARP12, PARP14, PARP8, PARP9, PASK, PATL2, PAWR, PCDH7, PCDHA13, PCDHB15, PCGF5, PCK1, PCK2, PCOLCE2, PCSK1N, PCSK9, PCYT2, PDE10A, PDE3B, PDE4B, PDE4D, PDF, PDGFA, PDGFB, PDGFD, PDP1, PDZD2, PDZK1, PEAR1, PEBP1, PELI1, PELI3, PER1, PER2, PFN1, PGBD4, PGLYRP2, PGP, PGRMC1, PHACTR2, PHACTR3, PHACTR4, PHB1, PHF11, PHF7, PHLDB2, PHPT1, PIERCE1, PIEZO2, PIF1, PIGZ, PIK3AP1, PIK3R1, PIM1, PIM3, PIN1, PIP5K1A, PIP5K1B, PIWIL4, PKD1L2, PKD2, PKDCC, PKIA, PKP1, PLA1A, PLA2G10, PLA2G4C, PLA2G6, PLAAT2, PLAAT4, PLAAT5, PLAT, PLAU, PLAUR, PLB1, PLCH2, PLCXD2, PLD1, PLD6, PLEKHA4, PLEKHG5, PLEKHG7, PLIN5, PLK1, PLK3, PLSCR1, PLSCR2, PLXNA2, PLXNC1, PMAIP1, PML, PMPCA, PMS2, PMVK, PNPT1, PNRC1, POLD1, POLD2, POLE4, POLR2F, POLR2L, POLR3K, POMT2, POP5, POU2F2, POU2F3, PPM1K, PPP1R15A, PPP1R15B, PPP1R16A, PPP2R2A, PPP2R5B, PPP4R2, PPP4R4, PPTC7, PRADC1, PRDM1, PRDX2, PREX1, PRG2, PRKCE, PRKD2, PRKG2, PRMT2IP, PROC, PROM2, PROSER2, PRPS1, PRR15L, PRR7, PRRG1, PRSS1, PRSS36, PSAT1, PSG4, PSMB3, PSMB8, PSMB9, PSORS1C1, PSPH, PSRC1, PSTPIP2, PTAFR, PTBP2, PTDSS1, PTER, PTGER2, PTGER4, PTGS2, PTK2B, PTPN12, PTPRH, PTPRZ1, PTRH1, PTX3, PXMP2, PYROXD1, QKI, QNG1, QPCTL, QRFPR, QTRT1, RAB11FIP1, RAB26, RAB30, RAB33B, RAB36, RAB42, RAB8B, RABEP2, RABGAP1L, RAD54L, RAET1L, RAMP1, RARRES2, RASA2, RASGEF1B, RASGRP1, RASGRP3, RASL11A, RASSF4, RASSF6, RASSF9, RBAK, RBM11, RBM43, RBMS2, RBMS3, RCAN1, REC8, RECQL4, REEP1, REEP6, REL, RELB, RERG, RERGL, RESF1, RFC2, RFTN1, RGMB, RGS16, RGS9BP, RHCE, RHCG, RHNO1, RHPN1, RIBC2, RICTOR, RIGI, RIMKLA, RIMKLB, RIN2, RIOK3, RIPK2, RLF, RLN2, RNASEH2C, RND1, RND3, RNF111, RNF112, RNF144B, RNF180, RNF19A, RNF19B, RNF213, RNF39, RNFT2, ROGDI, ROMO1, RORA, RP1L1, RPGRIP1L, RPRM, RPS10, RPUSD1, RREB1, RRM2, RSAD2, RSF1, RSL24D1, RSRC2, RTN4RL2, RTP4, RUNDC3A, RUNX2, RUVBL2, S100P, S1PR2, SAA2, SAA4, SAC3D1, SACK1B, SACK1D, SACK1E, SAMD1, SAMD4A, SAMD8, SAMD9, SAMD9L, SAMHD1, SAMSN1, SAP30, SAPCD2, SARS2, SAT1, SBNO2, SCARA3, SCD, SCGN, SCML2, SCN3A, SDC4, SDF2L1, SDS, SEC16B, SEC24A, SECTM1, SELE, SEMA3A, SEMA3D, SEMA7A, SENP7, SEPSECS, SEPTIN1, SERPINA10, SERPINA6, SERPINB1, SERPINB2, SERPINB7, SERPINB9, SERPINE1, SERTAD2, SESN2, SF3B5, SFXN2, SGK1, SGK2, SH2B3, SH3TC1, SHFL, SHMT1, SHOX2, SHROOM2, SIDT1, SIGMAR1, SIK1, SIPA1L2, SIRPB2, SIVA1, SIX1, SIX4, SKIL, SKP2, SLC13A5, SLC15A3, SLC16A6, SLC16A9, SLC17A4, SLC1A2, SLC1A3, SLC1A4, SLC22A15, SLC25A1, SLC25A10, SLC25A18, SLC25A25, SLC25A28, SLC25A37, SLC25A51, SLC27A3, SLC28A3, SLC2A5, SLC2A8, SLC33A2, SLC34A2, SLC38A4, SLC39A3, SLC39A4, SLC3A2, SLC43A1, SLC4A4, SLC4A5, SLC5A1, SLC5A5, SLC66A2, SLC6A12, SLC6A9, SLC7A5, SLCO5A1, SLFN5, SLIRP, SMAD3, SMAD6, SMAD7, SMCHD1, SMIM5, SMO, SMURF1, SNAI1, SNAPC1, SNCA, SNPH, SNRNP25, SNTA1, SNX16, SNX22, SOCS1, SOCS2, SOCS3, SOD2, SOD3, SOSTDC1, SOX4, SOX9, SP100, SP110, SP140L, SP8, SPAG5, SPATA2L, SPATA31H1, SPC24, SPC25, SPDEF, SPEN, SPOPL, SPP1, SPR, SPRY2, SPSB1, SPTBN1, SPTSSB, SQLE, SRFBP1, SRGN, SRM, SRSF2, SSBP4, SSH1, SSNA1, SSTR2, ST3GAL1, ST6GALNAC3, ST6GALNAC5, STARD13, STAT1, STAT2, STAT4, STAT5A, STC2, STEAP1B, STEAP3, STK10, STK38L, STOX1, STRN3, STX11, STX19, STX1B, STXBP6, SULT1A1, SULT1C2, SUN3, SUSD3, SV2B, SWT1, SYCE1L, SYNGR1, SYNGR3, SYNJ1, SYNPO, SYNPO2, SYT1, SYT12, SYTL3, TACC3, TAF1D, TAF6L, TAGAP, TAGLN, TANK, TAP1, TAP2, TBC1D22B, TBCD, TBCEL, TBL3, TCF7L2, TCP11L2, TCTN2, TDRD7, TDRD9, TELO2, TERT, TESC, TET1, TET2, TET3, TEX15, TFAP2A, TGDS, TGFB2, TGFBR3L, THAP11, THAP5, THAP9, THBD, THBS1, THEM6, THEMIS2, THOC3, THOP1, TIAM2, TICAM1, TICRR, TIGD4, TIGD6, TIMM21, TIMM8B, TINAG, TIPARP, TIPE1, TJP1, TLE4, TLK2, TLR1, TLR3, TLR6, TM4SF4, TM7SF2, TMA7, TMCC1, TMEM121, TMEM129, TMEM140, TMEM141, TMEM147, TMEM156, TMEM158, TMEM160, TMEM161A, TMEM178A, TMEM201, TMEM213, TMEM223, TMEM238, TMEM256, TMEM40, TMEM45A, TMEM59L, TMEM97, TMOD1, TMOD2, TMPRSS2, TMPRSS3, TMSB15A, TMSB15B, TMT1A, TMT1B, TNF, TNFAIP2, TNFAIP3, TNFAIP6, TNFAIP8, TNFRSF10A, TNFRSF10B, TNFRSF11B, TNFRSF1B, TNFRSF25, TNFRSF9, TNFSF10, TNFSF13B, TNFSF14, TNFSF15, TNIP1, TNKS2, TNS1, TNXB, TOMM40, TONSL, TOP2A, TP53BP2, TP53INP2, TPGS1, TPPP3, TPX2, TRABD2B, TRAF1, TRAFD1, TRANK1, TRAPPC5, TRERF1, TREX1, TRIB1, TRIM14, TRIM16, TRIM21, TRIM22, TRIM25, TRIM29, TRIM36, TRIM38, TRIM5, TRIM54, TRIM56, TRIM6, TRIO, TRMT10B, TRMT13, TRMU, TRNP1, TROAP, TRPS1, TRPV6, TSC22D2, TSNAXIP1, TSPAN12, TSPAN2, TSR3, TTBK2, TTC32, TTC39B, TTLL11, TUB, TUBA1B, TUBB2B, TUBB4B, TUBE1, TUFT1, TUSC2, TXNDC5, TXNIP, TYMP, TYMS, TYW1B, UBA7, UBASH3A, UBD, UBE2L6, UBN2, UBQLNL, UBXN11, UBXN8, UCP2, UGCG, UGT2B15, UHRF1, ULBP1, ULK1, ULK4, UNC13A, UPK1B, UQCC5, UQCR11, UROD, USP18, USP25, USP42, USP43, USP53, VASH1, VAV1, VAV3, VCAM1, VCAN, VCPIP1, VEGFA, VEGFC, VEZF1, VGLL3, VIL1, VMA22, VN1R1, VNN1, VWA1, WARS1, WDR54, WDR90, WFDC5, WFS1, WWOX, XAF1, XBP1, XDH, XKR9, XRN1, YARS1, YOD1, YPEL4, ZBED6, ZBED8L, ZBP1, ZBTB10, ZBTB20, ZBTB21, ZBTB33, ZBTB37, ZBTB38, ZBTB43, ZBTB6, ZBTB8B, ZC3H12A, ZC3H12C, ZC3H4, ZC3H6, ZC3HAV1, ZCCHC2, ZCCHC8, ZEB1, ZEB2, ZFHX2, ZFHX3, ZFHX4, ZFP36, ZFP36L1, ZFP36L2, ZFP37, ZFX, ZFYVE21, ZMAT1, ZNF107, ZNF121, ZNF136, ZNF14, ZNF140, ZNF184, ZNF185, ZNF197, ZNF217, ZNF222, ZNF224, ZNF254, ZNF264, ZNF267, ZNF274, ZNF277, ZNF280C, ZNF280D, ZNF292, ZNF304, ZNF311, ZNF320, ZNF333, ZNF382, ZNF385C, ZNF404, ZNF419, ZNF426, ZNF429, ZNF43, ZNF430, ZNF431, ZNF433, ZNF436, ZNF44, ZNF441, ZNF442, ZNF460, ZNF462, ZNF484, ZNF488, ZNF493, ZNF497, ZNF501, ZNF502, ZNF506, ZNF511, ZNF518A, ZNF543, ZNF546, ZNF562, ZNF564, ZNF580, ZNF597, ZNF608, ZNF613, ZNF615, ZNF620, ZNF624, ZNF627, ZNF644, ZNF654, ZNF671, ZNF675, ZNF697, ZNF708, ZNF717, ZNF737, ZNF763, ZNF771, ZNF772, ZNF791, ZNF805, ZNF823, ZNF83, ZNF85, ZNF879, ZNF91, ZNF92, ZNFX1, ZSCAN12, ZSCAN31, ZSWIM4, ZSWIM6, ZWINT, ZXDA

Column: mmc2.xlsx-Table_S10-Supplementary_Table_10_Differentially_expressed_genes_lists_and_enrichment_analysis_of_the_four_clusters_from_Figure_2C
Caption: Supplementary data 2
Genes (51): ABCA12, ARHGEF39, ASF1B, AURKA, BIRC5, CCNF, CDC20, CDCA3, CENPM, CHTF18, DTYMK, E2F2, ERCC6L, ESPL1, FAM111B, FAM81A, FEN1, GINS2, GTSE1, H2AX, H2BC11, HES6, HJURP, HPDL, KIF18B, KIF20A, KIFC1, KPNA2, LMNB1, LMNB2, MCM4, MCM6, MCM7, MKI67, ORC1, PCSK1N, PIF1, PLK1, RAD54L, RECQL4, RRM2, SAPCD2, SLC25A10, SPAG5, SPC24, TERT, TICRR, TONSL, TROAP, UHRF1, ZWINT

Column: mmc2.xlsx-Table_S10-Unnamed_1
Caption: Supplementary data 2
Genes (9): ADM2, COX6B2, GBX2, GPT2, MTHFD2, PSG4, PTPRH, SLC1A4, SYNGR3

Column: mmc2.xlsx-Table_S10-Unnamed_2
Caption: Supplementary data 2
Genes (14): CYS1, DHCR24, EMP2, ITGA2, LAMB3, NPR1, NR4A1, NRGN, PCSK9, PTGER4, SLC27A3, TPPP3, TSPAN12, WFS1

Column: mmc2.xlsx-Table_S10-Unnamed_3
Caption: Supplementary data 2
Genes (35): ANKRD1, BCL2A1, CCBE1, CCL2, CD55, CD68, CSF3, CX3CL1, CXCL2, CXCL3, DLC1, DRAM1, DUSP1, ETS1, FOSB, GADD45B, GATA6, HBEGF, HEG1, IL6, KLF6, KLF9, LAMP3, NCF2, PEAR1, PPP1R15A, PRKCE, PTAFR, SERPINE1, SOCS3, SRGN, STX11, TNS1, TXNIP, ZEB2

Column: mmc2.xlsx-Table_S11-Unnamed_8
Caption: Supplementary data 2
Genes (8): ADM2, COX6B2, GBX2, GPT2, MTHFD2, PSG4, PTPRH, SYNGR3

Column: mmc2.xlsx-Table_S12-Unnamed_1
Caption: Supplementary data 2
Genes (760): ABCA5, ABCB11, ABL2, ABTB2, ACAD11, ADAM17, ADAMTS6, ADAR, ADM, AFAP1, AGAP2, AHRR, AKAP3, AKT3, ALOX12B, ALPK1, AMIGO2, AMN1, AMY2B, ANKRA2, ANKRD11, ANKRD12, ANKRD22, ANKRD24, ANKRD7, ANO9, APLF, APOBEC3F, APOBEC3G, APOL2, ARHGAP5, ARHGEF28, ARID4B, ARK2N, ARL4D, ARSG, ASAP2, ASPHD2, ATAD2B, ATF4, ATF7IP, ATG9B, ATP2A3, ATP6V1C2, ATXN7L1, AURKC, AZIN1, B4GALT5, BACH1, BACH2, BAZ1A, BAZ2B, BBC3, BCL10, BCL2L14, BDKRB2, BEST3, BEX2, BEX4, BLTP3A, BMAL2, BMF, BNC2, BNIP3L, BPGM, BRAF, BTBD8, BTF3L4, BTN2A2, C12orf60, C14orf93, C21orf91, C6orf132, C6orf52, C6orf58, C9orf72, C9orf85, CA8, CACNA1I, CAMLG, CAPRIN2, CAPS2, CARS1, CASP4, CATSPER1, CBS, CCDC122, CCDC144A, CCDC146, CCDC174, CCL28, CCNB1IP1, CCNT2, CCPG1, CCSER2, CCT6B, CD2AP, CD47, CDCP1, CDH26, CDH3, CDH4, CDK7, CDKN2AIP, CDKN2B, CDS1, CDSN, CEACAM19, CEBPG, CEP290, CEP350, CGB5, CGB7, CHD2, CHD9, CHRFAM7A, CHRNA9, CHRNB1, CHRNB4, CHST1, CLDN12, CLDN16, CLGN, CLIP3, CLK1, CLMP, CNIH3, CNKSR3, CNOT4, CNTNAP1, COL11A2, COL16A1, COLEC11, CP, CPEB1, CPEB3, CPQ, CRABP2, CRMP1, CSRNP2, CTH, CTPS1, CUX2, CXXC4, CXorf38, CYLD, CYP11A1, CYP3A5, DAAM1, DACT1, DAPP1, DCLRE1C, DCP1A, DDIT3, DDX10, DDX59, DEFB4A, DHRS2, DHRS9, DLG3, DLG4, DLGAP1, DLL1, DMKN, DNAH5, DNAJB9, DPH5, DRAM2, DTX3L, DUS4L, DUSP10, DUSP15, DUSP16, DUSP8, DYRK1A, EBLN2, EFCAB13, EFNA5, EFNB3, EGR4, EIF2AK2, ELK4, ELOVL7, EML2, ENOX1, EPC1, ERCC4, ERCC6, ETV3, ETV6, EYA1, FAAH2, FAM131B, FAM221A, FAM227B, FAM228B, FAM24B, FAM76A, FBXO32, FBXO6, FBXW10, FEM1C, FER, FEZ2, FLT3LG, FNDC3A, FOXK1, FOXL1, FRMD4A, FRS2, FSD1L, FST, FUT3, GAL3ST4, GALNT9, GARIN1A, GDF15, GDPD1, GFPT1, GIPR, GLI2, GNA13, GNB4, GOLGA8B, GOLGA8T, GOLT1A, GPC6, GPR160, GPR179, GPR37L1, GREM1, GSDMA, GSDMB, GSE1, GSTO2, GTF2IRD2, GTF2IRD2B, GTPBP10, GTPBP2, GUCA1B, GZF1, H1-0, HDAC9, HDIP1, HDX, HELB, HES7, HFM1, HINT3, HLA-DOB, HLA-F, HMGA2, HOMER2, HOXB9, HOXD10, HSD17B14, HSF2BP, HSH2D, HSPA13, HSPBAP1, ICA1, IFI35, IFRD1, IGFBP1, IGFL1, IKZF5, IL11, IL17RD, IL1RAP, IL20RB, IL31RA, INO80D, INTS6, IRF2, IRS2, ISG15, ITSN2, JARID2, JMY, KBTBD2, KCNH1, KCNQ3, KCNV1, KCTD16, KCTD19, KDM5B, KDM6A, KDSR, KIAA0319, KIAA1549L, KIF1A, KIF21B, KIF5C, KLC3, KLF3, KLHL11, KLHL24, KLHL28, KLHL29, KLK10, KPNA5, KPNA7, KRT23, KRT34, KRTAP1-1, KRTAP2-3, KYNU, L1CAM, L3MBTL4, LACC1, LAT2, LATS1, LBP, LCA5, LCA5L, LCE3D, LCOR, LDAF1, LEKR1, LETMD1, LHB, LIG4, LIPT1, LRATD2, LRIF1, LRIG2, LYPLAL1, LYRM9, MACC1, MACF1, MAGI2, MAP10, MAP1B, MAP3K13, MAPK13, MARCHF10, MARCHF3, MARCHF4, MB21D2, MCTP1, MED13, MEIOB, MIER1, MIER3, MKX, MMP1, MMP10, MMP9, MNMIP1, MOB1B, MORC3, MOSPD1, MPZ, MSL2, MTCL3, MUC4, MXRA5, MYPN, N4BP2, NABP1, NACAD, NALCN, NAP1L1, NAV2, NAV3, NCK1, NEDD1, NEURL3, NFASC, NFE2L2, NFE2L3, NGEF, NIPAL1, NIPAL4, NKX2-8, NLGN3, NMI, NMRK1, NOS1, NOS3, NOXRED1, NPFFR2, NPHP3, NPHS1, NR1D2, NR1I2, NRCAM, NRIP3, NSUN7, NUAK1, NUB1, NUDCD1, OGT, OPRL1, OR1F1, OSBPL6, OTUD4, OXTR, P2RY6, PABIR3, PABPC3, PALM2AKAP2, PAM, PAPOLG, PAPPA, PAQR8, PARD6B, PARP10, PARP11, PARP12, PARP9, PATL2, PAWR, PAX2, PCDH7, PCDHB15, PCGF5, PCK2, PDE10A, PDE9A, PDK1, PELI2, PGBD4, PHACTR3, PHACTR4, PHF21B, PHGDH, PHOSPHO2, PIM1, PIP5K1A, PITPNC1, PIWIL2, PKD1L2, PLAAT2, PLAC1, PLAT, PLB1, PLCH2, PLCXD2, PLD6, PLEK2, PLEKHA4, PLOD2, PLSCR2, PLXNA3, PNPT1, POLI, POU2F2, POU2F3, PPEF1, PPM1E, PPP1R15B, PPP1R1C, PPP2R2A, PPP2R5B, PPP4R2, PRG2, PRKAG2, PTBP2, PTER, PTGES3L, PTK6, PTPN2, PTPRN2, PTPRO, PTPRZ1, PUS10, PYROXD1, QNG1, RAB30, RAB33B, RAB39B, RAB42, RABGAP1L, RAET1E, RAG1, RAP1GAP2, RASA2, RASD2, RBAK, RBKS, RBM11, RBP7, REL, RFESD, RFX3, RGMB, RGS16, RGS17, RGS9, RHBDL2, RIGI, RIMKLB, RIMS2, RIOK3, RLF, RLN2, RNF111, RNF112, RNF182, RNF213, RP1L1, RPL22L1, RRAGC, RRAGD, RSF1, RSRC2, S100P, SAA4, SACS, SAMD8, SAMD9, SCG5, SCN4A, SEL1L3, SEMA3A, SENP8, SEPSECS, SERPINB2, SERPINB3, SERPINB4, SERPINB8, SERPINE2, SETDB2, SH3BP2, SHC2, SHFL, SIDT1, SLC13A5, SLC16A4, SLC16A7, SLC1A2, SLC1A4, SLC25A36, SLC25A51, SLC38A1, SLC3A2, SLC43A3, SLC44A5, SLC4A5, SLC6A15, SLC7A11, SLC7A5, SMCHD1, SMURF2, SNAI2, SNAP91, SNAPC1, SNX16, SOD2, SP100, SP110, SPATA31H1, SPATA6L, SPEN, SPIRE1, SPMAP2, SPMIP4, SPOCD1, SPOPL, SPRN, SPSB1, SRFBP1, SRSF12, SSH1, SSTR2, STAT1, STAT2, STK31, STK32A, STK38L, STPG1, STRN3, STX1B, SULT1C2, SUN3, SUPT3H, SV2B, SYNJ1, SYT9, SYTL1, SYTL2, TANK, TAS2R5, TBC1D22B, TBCEL, TCEA1, TDRD7, TET2, TET3, TFPI, TGDS, THAP5, THAP6, THAP9, TIAM2, TIGD4, TIGD6, TIMM9, TIPE3, TLK2, TLR9, TMCC1, TMEM156, TMEM158, TMEM168, TMEM40, TMEM67, TMEM87B, TMOD2, TMPRSS3, TMX3, TNFAIP8, TNFRSF11B, TNKS2, TOX, TP53INP2, TP53TG3D, TRAPPC6B, TRERF1, TRIM14, TRIM25, TRIM29, TRIM36, TRIM6, TRIO, TRIQK, TRMT10B, TRMT13, TRPC1, TRPV3, TRPV6, TSC22D2, TSPAN31, TTC32, TTC39B, TTLL11, TUBE1, UBD, UBE2L6, UBN2, UGT8, ULBP2, ULK1, UNC13A, UNC5B, USP25, USP42, VCPIP1, VEZF1, VPS13C, VRK2, VSTM1, VWDE, WDR86, WIPF3, XPOT, XRN1, YARS1, YPEL1, YPEL4, ZBED6, ZBED8L, ZBTB10, ZBTB21, ZBTB33, ZBTB37, ZBTB43, ZBTB6, ZC3H12C, ZC3HAV1, ZCCHC7, ZCCHC8, ZDBF2, ZFHX2, ZFHX3, ZFP28, ZFP37, ZFP82, ZFP90, ZFX, ZKSCAN1, ZMYM5, ZMYND12, ZNF121, ZNF136, ZNF14, ZNF140, ZNF146, ZNF184, ZNF197, ZNF217, ZNF222, ZNF224, ZNF25, ZNF254, ZNF264, ZNF267, ZNF274, ZNF277, ZNF280C, ZNF280D, ZNF292, ZNF304, ZNF320, ZNF333, ZNF382, ZNF404, ZNF419, ZNF426, ZNF429, ZNF430, ZNF431, ZNF433, ZNF436, ZNF44, ZNF442, ZNF449, ZNF462, ZNF484, ZNF493, ZNF501, ZNF502, ZNF506, ZNF518A, ZNF525, ZNF543, ZNF546, ZNF558, ZNF562, ZNF564, ZNF572, ZNF585A, ZNF613, ZNF615, ZNF616, ZNF620, ZNF624, ZNF627, ZNF644, ZNF654, ZNF671, ZNF674, ZNF699, ZNF708, ZNF711, ZNF717, ZNF737, ZNF772, ZNF791, ZNF805, ZNF823, ZNF83, ZNF836, ZNF85, ZNF879, ZNF91, ZSCAN12, ZSCAN31, ZSWIM4
